Source: Rummagene, which extracts columns of genes from supplementary tables. Genes are given as human symbols even where the study used another organism, and not in the table's order.

Genes (1681): AACS, AAMP, AARS1, ABCD3, ABCE1, ABCG2, ABHD14B, ABHD5, ABLIM1, ACAA1, ACACB, ACAD9, ACADM, ACAT1, ACAT2, ACLY, ACO1, ACO2, ACOX1, ACP1, ACSL1, ACSL3, ACSL4, ACSS1, ACSS2, ACTR1A, ACTR1B, ADCY3, ADD1, ADD3, ADGRG1, ADGRG6, ADH5, ADI1, ADIPOR1, ADSS2, AFG3L2, AGAP1, AGPAT1, AGPAT3, AGPS, AHCY, AHCYL1, AIF1L, AIG1, AK2, AK3, AK4, AK5, AKAP6, AKR1A1, AKR1C3, AKR7A2, AKT1, ALAD, ALAS1, ALDH1A1, ALDH1A3, ALDH1L1, ALDH6A1, ALDH7A1, ALDH9A1, ALDOA, ALKBH5, ALKBH7, AMOT, AMOTL1, ANAPC11, ANAPC13, ANAPC16, ANAPC5, ANKH, ANKIB1, ANKRD13A, ANKRD28, ANO10, ANXA4, ANXA6, ANXA7, AP1B1, AP1G1, AP1M2, AP2B1, AP2M1, AP2S1, AP3B1, AP3D1, APEH, APEX1, APMAP, APP, APPL1, APRT, ARCN1, ARF1, ARF3, ARF4, ARFGAP3, ARFGEF1, ARFGEF2, ARFIP1, ARG2, ARHGAP18, ARHGAP35, ARHGEF12, ARHGEF26, ARL1, ARL4A, ARL6IP5, ARLN, ARMCX3, ARPC1A, ARPC1B, ARPC3, ARPC4, ARPC5L, ARRB1, ASCC2, ASCC3, ASPH, ATF2, ATG13, ATL3, ATP2C1, ATP2C2, ATP5F1A, ATP5F1B, ATP5F1C, ATP5F1D, ATP5F1E, ATP5IF1, ATP5MC1, ATP5MC2, ATP5MC3, ATP5ME, ATP5MF, ATP5MG, ATP5MJ, ATP5MK, ATP5PB, ATP5PD, ATP5PF, ATP5PO, ATP6V1D, ATP6V1G1, ATPAF1, ATRAID, ATXN10, ATXN7L3B, AURKAIP1, AZGP1, B4GALT1, BACE2, BAG1, BAG6, BAIAP2, BAIAP2L1, BCAT2, BCKDK, BCR, BEST1, BLTP2, BRCC3, BRINP1, BRK1, BROX, BRPF3, BSPRY, BST2, BTBD6, BTF3, BTN1A1, BTN3A2, BUD31, C11orf58, C12orf57, C14orf119, C19orf53, C1QBP, C1QTNF1, C1orf122, C1orf198, C1orf21, C3, C4BPA, C6orf89, C9orf78, CA6, CAB39L, CACUL1, CALB2, CALCOCO1, CALCOCO2, CALM3, CAMTA1, CAND1, CANT1, CANX, CAPN1, CAPNS1, CAPRIN1, CAPZB, CARHSP1, CARMIL1, CARNMT1, CASC3, CASP4, CASP6, CAT, CBS, CBX3, CBX5, CCDC186, CCDC25, CCDC47, CCDC6, CCL28, CCNC, CCND3, CCNG1, CCNG2, CCNI, CCT2, CCT3, CCT4, CCT5, CCT6A, CCT7, CCT8, CD14, CD151, CD2AP, CD36, CD46, CD47, CD59, CD81, CDC16, CDC37, CDC42, CDC42BPB, CDC42EP4, CDC50A, CDC7, CDK16, CDK5RAP2, CEL, CERS2, CHCHD1, CHCHD10, CHCHD2, CHLSN, CHMP2A, CHMP3, CHMP4B, CHP1, CHPF, CHPT1, CHRDL2, CHSY1, CIAO1, CIB1, CIDEA, CIRBP, CISD3, CIZ1, CKAP4, CLCN3, CLDN8, CLINT1, CLMN, CLPTM1, CLPTM1L, CLSTN1, CLTA, CLTB, CLTC, CLU, CMAS, CMPK1, CMTM4, CMTM6, CMTM8, CNDP2, CNIH1, CNN2, CNOT1, CNOT7, CNP, CNPY2, COA3, COASY, COBLL1, COMMD6, COMMD7, COMT, COPA, COPB1, COPB2, COPE, COPG1, COPS2, COPS5, COPS6, COPS7A, COPS9, COPZ1, COX14, COX16, COX4I1, COX5A, COX5B, COX6B1, COX6C, COX7A2, COX7A2L, COX7B, COX7C, COX8A, COXFA4, CPNE3, CRABP2, CRACR2B, CREB3L1, CREBL2, CRIM1, CRK, CRYAB, CRYL1, CSDE1, CSN1S1, CSN2, CSN3, CSNK2A1, CSNK2A2, CSNK2B, CSRP1, CTBP2, CTBS, CTDSP1, CTDSP2, CTIF, CTNNA1, CTNND1, CTTN, CUTA, CYB561, CYB5A, CYBRD1, CYC1, CYCS, CYFIP1, DAB2, DAD1, DAG1, DAP, DAP3, DARS1, DBI, DBNDD1, DBT, DCAF11, DCAF12, DCAF6, DCTD, DCTN2, DCTN3, DCXR, DDAH1, DDB1, DDHD2, DDOST, DDR1, DDRGK1, DDT, DDX1, DDX54, DEAF1, DECR1, DENND1B, DENR, DHCR24, DHCR7, DHRS7, DHX29, DHX9, DIAPH3, DLD, DMAC1, DMD, DNAJA2, DNAJB12, DNAJB2, DNAJB6, DNAJC1, DNAJC12, DNAJC21, DNAJC7, DNPH1, DOCK1, DPM3, DPY30, DPYSL2, DPYSL3, DRG1, DSTN, DUS1L, DUSP23, DUT, DYNC1I2, DYNLL1, DYNLL2, DYNLRB1, DYNLT1, EAPP, EBNA1BP2, EBP, ECH1, ECHDC1, ECHS1, ECI1, ECPAS, EDF1, EEF1A1, EEF1B2, EEF1D, EEF2, EFCAB14, EFHD1, EFTUD2, EGF, EGLN1, EHF, EI24, EID1, EIF2A, EIF2AK1, EIF2D, EIF2S1, EIF2S2, EIF2S3, EIF3B, EIF3D, EIF3E, EIF3F, EIF3G, EIF3H, EIF3I, EIF3J, EIF3K, EIF3L, EIF3M, EIF4A2, EIF4B, EIF4E2, EIF4EBP1, EIF4EBP2, EIF4G1, EIF4G2, EIF4H, EIF5A, EIF6, ELAPOR1, ELF5, ELL2, ELOA, ELOB, ELOC, ELOVL1, ELOVL5, ELP3, EMC10, EMC4, ENAH, ENO1, ENSA, ENTPD6, ENY2, EPB41L1, EPB41L4B, EPCAM, EPRS1, EPS8L2, ERCC1, ERGIC1, ERGIC2, ERGIC3, ERH, ERLEC1, ERLIN2, ERP29, ESD, ESRP1, ETFA, ETFB, ETHE1, EVA1B, EXOC7, FABP3, FAM107B, FAM114A1, FAM120A, FAM120AOS, FAM162A, FAM20A, FAM241A, FAM32A, FAM3B, FAM50A, FARP1, FARSB, FASN, FAU, FBL, FBP1, FBXO25, FBXO7, FBXO9, FBXW5, FCHO2, FDFT1, FDPS, FERMT2, FGF23, FGFR1, FIS1, FKBP1A, FKBP2, FKBP4, FLOT2, FNBP1L, FOLR1, FTH1, FTO, FUBP1, FXR1, FXYD3, GABARAP, GABARAPL2, GABRP, GADD45GIP1, GAK, GALE, GALNT1, GALNT3, GAPDH, GATD3, GBF1, GCLC, GDE1, GDI2, GFPT1, GFUS, GGCT, GGT6, GHITM, GIPC1, GJB1, GLIPR2, GLO1, GLOD4, GLYR1, GMDS, GMPPA, GNA11, GNAQ, GNAS, GNB1, GNB2, GNB4, GNG12, GNL3, GOLGA2, GOLGA5, GOLGA7, GOLM2, GOLPH3, GOLPH3L, GORASP2, GOT2, GPAA1, GPAT2, GPAT4, GPI, GPR107, GPR108, GPRC5B, GPS1, GPX3, GPX4, GRHPR, GRSF1, GSPT1, GSS, GSTK1, GTF2A2, GTF2I, GTF3A, GTF3C5, GTF3C6, GUK1, H2AJ, H2AZ2, HACD3, HADH, HADHA, HADHB, HAX1, HDAC1, HDAC2, HDGF, HDLBP, HEBP1, HEBP2, HERC3, HIBADH, HIBCH, HINT1, HINT3, HIP1, HIPK2, HLF, HMGCL, HMGCS1, HMGN1, HMGN2, HMGN3, HMOX2, HNRNPA1, HNRNPA2B1, HNRNPAB, HNRNPD, HNRNPK, HNRNPR, HNRNPU, HNRNPUL1, HOOK1, HP1BP3, HPS1, HSBP1, HSD17B10, HSD17B12, HSD17B2, HSP90AB1, HSP90B1, HSPA8, HSPA9, HSPD1, HSPE1, HTATIP2, IARS1, ICA1, ICMT, IDH1, IDH2, IDH3G, IDI1, IFI16, IFRD2, IFT20, IFT57, IGBP1, IGFBP2, IL33, ILF2, ILK, ILRUN, IMMT, IMPACT, IMPDH2, INSR, INTS10, IPO5, IPO7, IRX2, IRX3, ISCU, ITGA6, ITGAV, ITM2A, ITPR1, ITSN1, IVD, JTB, KARS1, KAT2B, KCMF1, KCTD3, KDELR1, KDELR2, KHDRBS3, KIAA0319L, KIAA1191, KLHDC10, KLHL2, KPNA6, KPNB1, KRR1, KRT10, KRT15, KRT18, KRT19, KRT7, KRT8, KRTCAP3, LALBA, LAMA3, LAMTOR1, LAMTOR4, LAMTOR5, LANCL1, LAP3, LAPTM4A, LAPTM4B, LARP1, LARP1B, LARP4, LARS1, LASP1, LDHB, LEPROT, LGALS3BP, LMAN1, LONP2, LPGAT1, LPL, LPP, LRATD2, LRBA, LRG1, LRIG1, LRP10, LRPPRC, LRRC26, LRRC58, LRRC59, LSM14A, LSM3, LSM4, LSS, LTAP1, LTF, LY6D, LY6E, LYPLA1, LYZ, MAF1, MAGED1, MAGED2, MAGT1, MAL2, MAN1A2, MAP2K1, MAP2K2, MAP3K13, MAP3K5, MAPK1, MAPK13, MAPK9, MAPKAP1, MARCKSL1, MAT2B, MAZ, MBNL2, MBTPS1, MCCC2, MCFD2, MCUR1, MDGA2, MDH1, MDH2, MEA1, MED24, MEST, METAP2, METTL5, METTL9, MFGE8, MFSD6, MGST1, MGST2, MGST3, MICOS10, MICOS13, MICU1, MIEN1, MIMS2, MLEC, MLF2, MLX, MLXIP, MMAB, MMADHC, MOCS2, MORF4L1, MORF4L2, MPC1, MPC2, MPST, MPV17, MPZL1, MRC1, MRFAP1, MRPL20, MRPL24, MRPL3, MRPL34, MRPL37, MRPL40, MRPL41, MRPL51, MRPL52, MRPL57, MRPL9, MRPS15, MRPS16, MRPS18A, MRPS18B, MRPS21, MRPS34, MRPS35, MSMO1, MTCH1, MTCH2, MTHFD1, MTHFD2L, MTIF3, MTREX, MTUS1, MUC1, MUC15, MUC4, MVD, MXD4, MXI1, MYDGF, MYL12B, MYL6, MYO1C, MYO5C, MYO6, MYOF, MZT2B, NAA38, NAA50, NAB1, NACA, NANS, NAP1L1, NAP1L4, NAPRT, NARS1, NAXE, NBR1, NCALD, NCK2, NCKAP1, NCOA1, NCOA4, NDFIP1, NDRG2, NDST1, NDUFA1, NDUFA10, NDUFA11, NDUFA13, NDUFA2, NDUFA3, NDUFA5, NDUFA6, NDUFA8, NDUFAB1, NDUFAF3, NDUFB1, NDUFB10, NDUFB11, NDUFB2, NDUFB3, NDUFB4, NDUFB6, NDUFB7, NDUFB9, NDUFC1, NDUFC2, NDUFS1, NDUFS2, NDUFS3, NDUFS5, NDUFS6, NDUFS7, NDUFS8, NDUFV1, NEBL, NEDD8, NELFE, NENF, NF1, NF2, NFIA, NFIB, NFIC, NFIX, NHERF1, NHP2, NHSL3, NIPAL2, NIPSNAP1, NIPSNAP2, NME1, NME4, NMT1, NOA1, NOL7, NOLC1, NONO, NOP53, NPDC1, NPM1, NPNT, NPTN, NR2F6, NRDC, NSA2, NSMCE1, NTRK2, NUB1, NUCB1, NUCB2, NUCKS1, NUDC, NUDT21, NUDT3, NUMA1, NUPR1, OAT, OCIAD1, OGFRL1, OLA1, OLAH, OPA1, OPTN, ORAI1, ORMDL3, OSBP, OSBPL1A, OSBPL2, OSMR, OST4, OSTC, OSTF1, OXA1L, OXCT1, P4HB, PA2G4, PABPC1, PACSIN2, PADI2, PAFAH2, PAIP1, PALS1, PANK3, PAPOLA, PAPSS1, PARK7, PARP1, PARP4, PARVA, PBX1, PCBD1, PCBP2, PCCA, PCCB, PCMTD1, PCNP, PCP4L1, PCSK6, PCYOX1, PCYT2, PDAP1, PDCD2, PDCD4, PDCD5, PDCD6, PDCD6IP, PDE11A, PDHA1, PDHB, PDIA3, PDIA4, PDIA6, PDLIM5, PDS5A, PDXDC1, PDXK, PDZD2, PDZK1IP1, PEA15, PEBP1, PFDN5, PFKL, PGD, PGLS, PGM1, PGRMC1, PGRMC2, PHB1, PHB2, PHGDH, PHKB, PHPT1, PHYH, PI4KA, PIGR, PIK3C2A, PINK1, PITPNA, PITRM1, PKP4, PLAAT4, PLIN2, PLIN3, PLPBP, PLPP2, PNP, PODXL, POLD2, POLDIP2, POLR1D, POLR2B, POLR2E, POLR2F, POLR2I, POLR2J, POLR2L, POMP, PPA1, PPA2, PPCS, PPDPF, PPIA, PPIB, PPM1G, PPM1K, PPP1CA, PPP1CB, PPP1CC, PPP1R11, PPP1R13B, PPP1R16A, PPP1R1B, PPP1R2, PPP1R7, PPP2R1A, PPP2R3A, PPP2R5A, PPP2R5C, PPP2R5E, PPP3CA, PPP4R3B, PQBP1, PRDX1, PRDX2, PRDX3, PRDX4, PRDX5, PRDX6, PRELID1, PRKACB, PRKAR1A, PRKAR2A, PRKAR2B, PRKCSH, PRKDC, PRKRA, PRKX, PRLR, PRMT2, PROM2, PRPF6, PRPF8, PRPS2, PRRC1, PRXL2A, PSD3, PSMA3, PSMA4, PSMA5, PSMA6, PSMA7, PSMB1, PSMB2, PSMB3, PSMB4, PSMB5, PSMB6, PSMB7, PSMB8, PSMC2, PSMC3, PSMC5, PSMD1, PSMD11, PSMD12, PSMD13, PSMD2, PSMD3, PSMD4, PSMD6, PSMD8, PSME1, PSME2, PSME3, PSMF1, PTDSS1, PTEN, PTGES3, PTGR1, PTHLH, PTK2, PTOV1, PTPN14, PTPN18, PTPRA, PTPRF, PTPRK, PTRHD1, PTS, PUF60, PXN, PYCR1, PYGB, PYGL, PYURF, QSOX1, RAB11A, RAB14, RAB15, RAB18, RAB1A, RAB1B, RAB25, RAB29, RAB2A, RAB3D, RAB3GAP2, RAB3IP, RAB4A, RAB5B, RAB5IF, RAB6A, RABAC1, RABL6, RAC1, RACK1, RAD23A, RAD23B, RAD50, RAI14, RALB, RALBP1, RALGAPA2, RALY, RAN, RAP2A, RAPGEF2, RARS1, RASEF, RASSF2, RASSF6, RBBP7, RBCK1, RBL2, RBM3, RBM47, RBP1, RBX1, RCC2, RCHY1, RDH11, RDX, REEP3, REEP5, RER1, RERE, RET, RETREG1, RETSAT, REXO2, RFC1, RGL2, RHOBTB3, RHOC, RHOU, RIOX2, RNASEH2C, RNF10, RNF11, RNF141, RNF144B, RNF145, RNF181, RNF187, RNF5, RNF7, RNPEP, RNPEPL1, ROMO1, RPA1, RPL10, RPL10A, RPL11, RPL12, RPL13, RPL13A, RPL14, RPL15, RPL18, RPL18A, RPL19, RPL22, RPL23, RPL23A, RPL24, RPL26, RPL27, RPL27A, RPL28, RPL29, RPL3, RPL30, RPL31, RPL32, RPL34, RPL35, RPL35A, RPL36, RPL36AL, RPL37, RPL37A, RPL38, RPL39, RPL4, RPL41, RPL5, RPL6, RPL7A, RPL7L1, RPL8, RPL9, RPLP0, RPLP1, RPLP2, RPN1, RPN2, RPS11, RPS12, RPS13, RPS14, RPS15, RPS15A, RPS16, RPS18, RPS19, RPS19BP1, RPS2, RPS20, RPS21, RPS23, RPS24, RPS25, RPS27A, RPS27L, RPS28, RPS29, RPS3, RPS4X, RPS5, RPS6, RPS7, RPS8, RPS9, RPSA, RRAGD, RRAS, RRBP1, RRP7A, RSL1D1, RSL24D1, RSU1, RTCB, RTF2, RTN3, RTRAF, RWDD1, S100A1, S100A13, S100A14, S100A16, S100A9, SACK1A, SACK1F, SAP18, SAR1A, SAR1B, SARAF, SAT2, SAV1, SBDS, SC5D, SCAND1, SCARB1, SCD, SCFD1, SCOC, SCP2, SCPEP1, SCYL1, SCYL2, SDC2, SDHB, SEC11C, SEC13, SEC14L1, SEC22B, SEC23B, SEC24D, SEC31A, SEC61A1, SEC61B, SEC61G, SEC63, SECISBP2, SELENBP1, SELENOH, SELENOM, SELENOP, SELENOS, SELENOW, SERBP1, SERF2, SERINC2, SERP1, SERPINB6, SERPINF2, SET, SETD3, SETD7, SF3B2, SF3B5, SFRP1, SH3BP4, SH3GLB1, SH3YL1, SHMT1, SHTN1, SIL1, SKIC3, SKP1, SLC11A2, SLC12A2, SLC15A2, SLC16A1, SLC17A5, SLC1A2, SLC25A1, SLC25A3, SLC25A39, SLC25A4, SLC25A46, SLC25A5, SLC25A6, SLC30A9, SLC34A2, SLC35E1, SLC37A1, SLC39A6, SLC39A7, SLC39A8, SLC41A1, SLC44A2, SLC46A3, SLC50A1, SLC5A1, SLC6A14, SLC7A2, SLCO4C1, SLIRP, SLMAP, SMARCA2, SMARCA4, SMARCD2, SMARCD3, SMARCE1, SMDT1, SMG5, SMIM14, SMIM22, SMS, SNAP23, SNAP29, SND1, SNF8, SNRNP200, SNRPB, SNRPC, SNRPD2, SNRPD3, SNU13, SNX1, SNX17, SNX19, SNX3, SNX4, SNX5, SOD1, SORBS2, SORT1, SOSTDC1, SPATS2L, SPCS1, SPG11, SPG21, SPINT2, SPP1, SPTSSA, SQOR, SRA1, SREBF1, SREBF2, SRP14, SRP54, SRP72, SRP9, SRPRA, SRPRB, SRSF9, SSBP1, SSNA1, SSR1, SSR2, SSR3, SSR4, SSRP1, SSU72, ST13, ST14, STAC, STAP2, STARD10, STAT3, STAT5A, STAT5B, STAU1, STAU2, STEAP3, STK24, STK25, STK3, STOM, STOML2, STRAP, STRBP, STT3B, STUB1, STX12, STX3, STXBP1, SUCLG1, SUCLG2, SUDS3, SUMF2, SUMO3, SURF1, SUZ12, SVIP, SYAP1, TAF10, TALDO1, TARS1, TAX1BP1, TBC1D14, TBC1D4, TBC1D5, TBC1D8, TBC1D9B, TBL1XR1, TC2N, TCF25, TCF7, TCN1, TCP1, TCTA, TEX2, TFG, TGFBR2, TGFBR3, THEM6, THRSP, TIMCC, TIMM13, TIMM8B, TIMMDC1, TJP2, TJP3, TKT, TLE5, TLN2, TM7SF2, TM9SF2, TM9SF3, TMA7, TMBIM6, TMC4, TMC5, TMCO1, TMED10, TMED2, TMED3, TMED4, TMED9, TMEM106B, TMEM106C, TMEM125, TMEM134, TMEM141, TMEM14B, TMEM14C, TMEM167A, TMEM205, TMEM219, TMEM230, TMEM258, TMEM263, TMEM59, TMEM63A, TMEM87A, TMEM87B, TMSB10, TMT1A, TNC, TNFSF10, TOM1L1, TOMM20, TOMM7, TOMM70, TOX4, TPD52, TPD52L1, TPI1, TPM1, TPRG1L, TPT1, TRAF7, TRAM1, TRAP1, TRAPPC3, TRIM2, TRIP6, TRIR, TRMT112, TRPC4AP, TRPS1, TSN, TSPAN12, TSPAN13, TSPAN3, TSPAN6, TSPYL1, TSR3, TST, TSTD1, TTC1, TTC19, TTC3, TTL, TUBA1B, TUBB, TUBB6, TUBGCP2, TUFM, TWF1, TWF2, TXN2, TXNDC17, TXNL1, TXNL4A, UAP1, UBA1, UBA5, UBA52, UBB, UBE2D2, UBE2E3, UBE2F, UBE2K, UBE2L3, UBL5, UBLCP1, UBXN1, UBXN6, UFC1, UFL1, UFM1, UGP2, UQCC3, UQCR10, UQCRB, UQCRC1, UQCRC2, UQCRH, UQCRQ, URI1, UROD, USO1, USP14, USP22, USP40, USP8, UXT, VAMP8, VAPA, VAPB, VCP, VDAC1, VDR, VEGFB, VGLL4, VPS25, VPS26A, VPS26B, VPS28, VPS29, VPS35, VPS36, VPS4A, VPS4B, VPS51, VPS53, VTI1B, VWA1, WARS1, WASF2, WASL, WBP2, WDR1, WDR45B, WDR83OS, WIPI1, WIPI2, WSB2, WWC3, WWTR1, XBP1, XDH, XPOT, XRCC5, XRCC6, YAP1, YARS1, YBX1, YBX3, YES1, YIF1A, YIPF4, YKT6, YME1L1, YWHAB, YWHAE, YWHAQ, ZC3H15, ZC3H7B, ZCRB1, ZDHHC3, ZG16B, ZHX1, ZMAT2, ZMYND11, ZNF641, ZNF664, ZNF91, ZNHIT1
Column: pnas.2121720119.sd02.xlsx-LC2-Supplemental_Dataset_2

Genes (1191): A2M, ABCA1, ABCC5, ABHD12, ABHD2, ABL2, ACAA2, ACAP2, ACER3, ACOT9, ACP2, ACP5, ACSL5, ACTR2, ACTR3, ACVR1, ADA2, ADAM10, ADAM17, ADAM9, ADAP2, ADCY7, ADGRE2, ADPGK, AGAP3, AGGF1, AGO1, AGO4, AGPAT2, AGTRAP, AHNAK, AHR, AIF1, AIP, AKAP13, AKR1B1, ALCAM, ALDH2, ALDH3B1, ALOX5, AMFR, AMPD3, ANO6, ANPEP, ANTXR2, ANXA1, ANXA11, ANXA2, ANXA4, ANXA5, AOAH, AP1M1, AP1S2, AP5B1, APAF1, APBB1IP, APLP2, APOBEC3C, APOBR, APOC1, APOE, APOL6, AQP9, ARAP1, ARHGAP17, ARHGAP21, ARHGAP30, ARHGAP31, ARHGAP4, ARHGDIB, ARHGEF11, ARHGEF2, ARHGEF40, ARL6IP1, ARL8B, ARPC1B, ARPC2, ARPC3, ARPC5, ARRB1, ARRB2, ARRDC4, ARSB, ASAH1, ASAP1, ATF5, ATG7, ATOSB, ATP11A, ATP13A1, ATP13A3, ATP1B1, ATP1B3, ATP2A2, ATP2B1, ATP6AP1, ATP6AP2, ATP6V0A1, ATP6V0B, ATP6V0D1, ATP6V0E1, ATP6V1A, ATP6V1B2, ATP6V1C1, ATP6V1F, ATP6V1H, ATP9B, ATRN, AVPI1, B2M, B3GNT2, B4GALT5, BACH1, BASP1, BAX, BCAP29, BCAP31, BCAT1, BCL2A1, BHLHE41, BICD2, BLOC1S1, BLOC1S2, BLTP2, BLTP3A, BLVRA, BLVRB, BMF, BMP2K, BNIP2, BNIP3L, BPNT2, BRI3, BRWD3, BSG, BST1, BTG1, BTK, BZW1, C1QA, C1QB, C1QC, C1orf162, C2CD5, C3AR1, C3orf38, C5AR1, C9orf72, CALM3, CALR, CALU, CAMK2D, CAMSAP2, CAP1, CAPG, CAPZA1, CAPZA2, CARD19, CASP1, CBL, CBX6, CCDC82, CCDC88A, CCL2, CCL3, CCNYL1, CCR1, CCR5, CCRL2, CD109, CD163, CD164, CD276, CD300A, CD300LF, CD302, CD33, CD37, CD4, CD44, CD48, CD52, CD53, CD58, CD63, CD68, CD74, CD83, CD84, CD86, CD9, CD99, CDK14, CDS2, CDV3, CEBPA, CEBPB, CELF2, CEP170, CEPT1, CERS6, CERT1, CES2, CFD, CFL1, CFLAR, CHFR, CHI3L1, CHMP1B, CHST11, CHST15, CHST7, CIAO2A, CIAO2B, CLCN7, CLEC7A, CLIP4, CLN6, CMIP, CMKLR1, CMPK2, CMTM3, CMTR1, CNIH4, CNPY3, CNTRL, COLGALT1, COMMD5, COMMD9, CORO1C, COTL1, COXFA4L3, CPM, CPPED1, CPQ, CPT1A, CPVL, CR1, CREB3L2, CREBL2, CREG1, CRTAP, CSF1, CSF1R, CSGALNACT2, CSK, CST3, CSTB, CTNNB1, CTNNBL1, CTSA, CTSB, CTSC, CTSD, CTSH, CTSL, CTSO, CTSS, CTSZ, CUL1, CUX1, CXCL16, CXXC5, CXorf38, CYB561A3, CYB5R3, CYB5R4, CYBA, CYBB, CYBC1, CYFIP1, CYP27A1, CYRIA, CYRIB, CYTH1, CYTH4, DAPK1, DCAF7, DDHD1, DDX41, DDX60, DEDD2, DEF8, DENND2D, DENND4B, DENND4C, DENND5A, DHRS3, DHRS9, DHX58, DICER1, DIPK2A, DMXL1, DMXL2, DNAAF9, DNAJB11, DNAJC13, DNAJC3, DNAJC8, DNASE1L1, DNASE2, DNMT1, DOCK10, DOCK11, DOCK2, DOCK4, DOCK8, DOK1, DOK2, DOK3, DOP1B, DOT1L, DPEP2, DPH3, DPP7, DPYD, DRAM1, DRAM2, DRAP1, DSE, DTNBP1, DTX3L, DUSP10, DUSP6, DYSF, E2F4, EAF1, EDEM1, EDEM2, EEA1, EEIG2, EEPD1, EFHD2, EFR3A, EHBP1L1, EIF2AK2, EIF4G3, ELF4, EMC1, EMC7, EMILIN2, EMP1, EMP3, ENG, ENOSF1, EP400, EPAS1, EPB41L2, EPB41L3, EPG5, EPSTI1, ERAP1, ERLIN1, ERP44, ETNK1, ETS2, EVI2A, EVI2B, EVI5, EXT2, FABP4, FADS1, FAM20C, FAM78A, FAR1, FBP1, FBXO38, FCER1G, FCGR2A, FCGR3A, FCGRT, FCMR, FCN1, FDX1, FECH, FEM1B, FERMT3, FERRY3, FES, FEZ2, FGD4, FGFR1OP2, FGL2, FGR, FIG4, FKBP15, FLI1, FLNA, FLVCR2, FMN1, FMNL2, FMNL3, FNDC3A, FNIP2, FOSL2, FOXN3, FPR3, FRYL, FTL, FUCA1, FUCA2, FUOM, FURIN, FXYD5, FXYD6, FYRD1, G6PD, GAA, GAB2, GALC, GALM, GALNT2, GALNT6, GALNT7, GANAB, GAS2L3, GAS7, GASK1B, GBA1, GDF15, GGA1, GGA2, GHDC, GK, GLA, GLB1, GLG1, GLIPR1, GLIPR2, GLMP, GLUD1, GLUL, GM2A, GMFG, GMIP, GNA12, GNA13, GNA15, GNAI2, GNG5, GNPDA1, GNPTAB, GNPTG, GNS, GOLIM4, GPATCH2L, GPCPD1, GPD2, GPNMB, GPR137B, GPR183, GPR65, GPRIN3, GPSM3, GPX1, GRAMD4, GRB2, GRINA, GRK3, GRK6, GRN, GSAP, GSDME, GSR, GSTO1, GSTP1, GUSB, GYPC, H6PD, HADHB, HAVCR2, HCK, HCLS1, HCST, HEATR3, HECTD1, HERC5, HEXA, HEXB, HIF1A, HIPK2, HIPK3, HIVEP1, HK1, HK2, HM13, HNMT, HOOK3, HPCAL1, HPS1, HPS3, HPSE, HS3ST2, HSD17B11, HSD17B14, HSD17B4, HSD3B7, HSDL2, HSP90B1, HSPA13, HSPA5, HTRA4, HTT, HVCN1, HYOU1, ICAM1, ID2, IFI27L2, IFI30, IFI44, IFI44L, IFI6, IFIT1, IFIT3, IFITM10, IFNAR2, IFNGR1, IGF2R, IGSF6, IL10RA, IL10RB, IL13RA1, IL17RA, IL18, IL18BP, IL1RN, IL4I1, IL6R, IMPDH1, INAFM2, INIP, IQGAP1, IQGAP2, IQSEC1, IRAK1, IRAK3, IRF5, IRF8, ISG15, ITGA5, ITGAL, ITGAM, ITGAX, ITGB1, ITGB2, ITPK1, ITPKB, ITPRIP, ITPRIPL2, JAK2, JAKMIP2, JARID2, JPT1, KCNAB2, KCNE3, KCNJ5, KCTD12, KCTD20, KDM2B, KIAA0513, KIAA0930, KIDINS220, KLF10, KLF11, KLF13, KLF4, KLHL6, KMO, KYNU, LACTB, LAIR1, LAMP1, LAMP2, LAP3, LAPTM5, LAT2, LATS2, LBR, LCP1, LCP2, LDHA, LFNG, LGALS1, LGALS3, LGALS8, LGALS9, LGMN, LHFPL2, LILRA6, LILRB1, LILRB2, LILRB4, LIMK1, LIMS1, LIPA, LMAN2, LONRF3, LPCAT2, LPCAT3, LPXN, LRP1, LRPAP1, LRRC25, LRRFIP1, LST1, LTA4H, LY86, LY9, LYN, M6PR, MACROH2A1, MADD, MAFB, MAN1A1, MAN2B1, MANBA, MAP3K11, MAP3K3, MAP3K8, MAP4K3, MAP4K4, MAP7D1, MAPKAPK3, MAPRE1, MARCO, MAST2, MAT2A, MBNL1, MBP, MCEMP1, MCRIP2, MCUB, MDFIC, MDM2, ME2, MEF2C, MEF2D, MEGF9, METRNL, MFSD1, MFSD12, MGAT1, MGAT2, MGAT4A, MGAT5, MGLL, MICAL1, MID1IP1, MIS18BP1, MITF, MKNK1, MLEC, MLKL, MLLT10, MMGT1, MMP14, MMP19, MMP9, MNDA, MOB1A, MOB1B, MPEG1, MPP1, MR1, MRAS, MS4A4A, MS4A6A, MS4A7, MSN, MSR1, MTDH, MTF1, MTHFD2, MTMR14, MTR, MX1, MX2, MYADM, MYCBP2, MYD88, MYDGF, MYO1F, MYO5A, MYO9B, NAGA, NAGK, NAGLU, NAPA, NBPF10, NCEH1, NCF2, NCKAP1L, NCLN, NCOA4, NCOR2, NCSTN, NDUFB9, NEK6, NEK9, NFAM1, NFKBIA, NFKBIE, NHLRC3, NIN, NINJ1, NLN, NLRC4, NNT, NOAZFP, NOP10, NOTCH2, NPC1, NPC2, NPL, NR1H3, NRAS, NRIP3, NRP1, NRP2, NTAN1, NUBP1, NUCB1, NUP214, NUP58, NUP62, NXF1, OAS1, OAS2, OAS3, OASL, OAZ1, OAZ2, OGFR, OLFML2B, OLR1, OPA3, OPN3, ORAI2, OS9, OSBPL11, OSBPL8, OSCAR, OSGIN2, OSTM1, OTUD1, OTULINL, P2RX4, P2RX7, P4HA1, PABPC4, PAFAH1B2, PAK1, PAK2, PAPSS2, PARP12, PARP14, PARP9, PARVB, PARVG, PATL1, PBRM1, PBX3, PCF11, PCK2, PCNX1, PDE4DIP, PDE7A, PDE8A, PDIA3, PDIA4, PDIA6, PEAK1, PEPD, PFKFB3, PFN1, PGK1, PHACTR1, PIGT, PIK3AP1, PIK3CG, PIK3R5, PIKFYVE, PILRA, PIP4K2A, PKM, PLA2G15, PLA2G7, PLAUR, PLBD1, PLBD2, PLCB2, PLD1, PLD3, PLEK, PLEKHA2, PLEKHB2, PLEKHF2, PLEKHM2, PLEKHO1, PLEKHO2, PLIN2, PLOD3, PLPP3, PLSCR1, PLXDC2, PLXNA1, PLXNC1, PLXND1, PNPLA6, PNPT1, POFUT4, POLD4, POLE3, POLG, PPARG, PPIP5K2, PPM1M, PPP1R9B, PPP6R1, PPT1, PRCP, PRDX1, PRKACA, PRKAG2, PRKCB, PRNP, PRXL2C, PSAP, PSEN1, PSMA6, PTAFR, PTGER2, PTGER4, PTGR3, PTPN1, PTPN12, PTPN6, PTPRC, PTPRE, PTPRJ, QKI, RAB13, RAB20, RAB31, RAB32, RAB34, RAB35, RAB42, RAB5C, RAB8A, RAB8B, RAC2, RALA, RAP2B, RAP2C, RAPGEF1, RASGEF1B, RASGRP3, RASSF3, RASSF4, RBMS1, RBPJ, RCOR1, RCSD1, RECQL, RELT, REV3L, RFTN1, RGCC, RGL1, RGS1, RGS10, RGS19, RHBDF2, RHOA, RHOG, RHOQ, RIGI, RILPL2, RIN3, RIPK2, RMDN3, RNASE6, RNASEH2B, RNASET2, RNF13, RNF130, RNF135, RNF20, RNF213, RNH1, ROCK1, RPS6KA1, RPS6KA2, RREB1, RRM2B, RRP1, RSAD2, RUBCN, RUFY1, RUNX1, RXRA, S100A10, S100A11, S100A4, S100A6, SAMHD1, SAMSN1, SASH3, SAT1, SCAMP2, SCARB2, SCCPDH, SCD, SCIMP, SCO2, SDCBP, SDF2L1, SDF4, SDS, SDSL, SEC11A, SEC23A, SEC62, SEL1L, SELENON, SELENOT, SEMA3C, SEMA4A, SEPHS2, SERPINA1, SERPINB1, SERPINB6, SERPINB8, SERPING1, SETDB2, SFT2D2, SFXN3, SGK1, SGK3, SGPL1, SGTB, SH2B3, SH3BGRL, SH3BGRL3, SH3KBP1, SHISA5, SHKBP1, SIDT2, SIGLEC1, SIGLEC7, SIGLEC9, SIPA1L2, SIRPA, SIRPB1, SKAP2, SLA, SLAMF7, SLAMF8, SLC11A1, SLC12A6, SLC15A3, SLC15A4, SLC16A10, SLC16A3, SLC1A3, SLC1A4, SLC23A2, SLC25A19, SLC25A24, SLC26A11, SLC27A1, SLC27A3, SLC29A3, SLC2A3, SLC31A1, SLC31A2, SLC35B1, SLC35B4, SLC35F6, SLC36A4, SLC37A2, SLC38A10, SLC38A6, SLC38A7, SLC39A11, SLC43A2, SLC43A3, SLC44A1, SLC66A3, SLC6A6, SLC71A2, SLC7A7, SLC8A1, SLC8B1, SLCO2B1, SLF2, SLFN11, SMAP2, SMC1A, SNN, SNTB1, SNX10, SNX2, SNX27, SNX29, SNX8, SOAT1, SOCS3, SORBS3, SPATA20, SPCS3, SPG21, SPHK1, SPI1, SPN, SRGAP2, SRGN, SSB, SSH1, ST3GAL1, ST3GAL2, ST3GAL5, STARD3, STARD3NL, STAT1, STAT2, STIM1, STK10, STMN1, STX11, STX4, STX7, SYK, SYNGR2, TACC1, TAF3, TBC1D1, TBC1D2, TBC1D2B, TBXAS1, TCIRG1, TCN2, TENT4B, TENT5A, TESK1, TET2, TET3, TFEB, TFEC, TFIP11, TFRC, TGFB1, TGFBI, TGFBR1, TGM2, TGOLN2, THEMIS2, TIAM1, TIMP1, TIMP2, TLE3, TLN1, TLR4, TMED5, TMED8, TMEM106A, TMEM123, TMEM127, TMEM131, TMEM138, TMEM140, TMEM160, TMEM170B, TMEM176A, TMEM176B, TMEM268, TMEM33, TMEM35B, TMEM38B, TMEM50A, TMEM51, TMEM70, TMEM9B, TMSB4X, TMX1, TMX4, TNFAIP2, TNFRSF14, TNFRSF1B, TNFSF12, TNFSF13B, TNNI2, TNS1, TNS3, TOR1A, TOR1B, TPD52L2, TPM3, TPP1, TPRA1, TPST2, TRAF3, TREM2, TRIM14, TRIM21, TRIM25, TRIM69, TRIO, TRPV2, TSC1, TSHZ1, TSPAN14, TSPAN4, TSPO, TTLL4, TTYH2, TTYH3, TUBA1B, TUBGCP2, TXNDC11, TXNDC12, TYMP, TYROBP, UBASH3B, UBE2D1, UBE2Q2, UBE2R2, UBXN2B, UCP2, UGCG, UGGT1, UNC93B1, UPP1, USF2, USPL1, UTP3, UXS1, VAC14, VAMP3, VASH1, VAT1, VAV1, VCAN, VCL, VIM, VKORC1, VMA12, VPS13C, VPS35L, VPS41, VPS8, VSIG4, WARS1, WAS, WASHC4, WDFY1, WDFY3, WDFY4, WDR11, WDR7, WDR81, WIPF1, WSB1, XAF1, XPO1, YBX1, ZBED1, ZBTB1, ZC3H12C, ZCCHC14, ZDHHC20, ZDHHC7, ZEB2, ZFHX3, ZFYVE16, ZFYVE26, ZMIZ1, ZNF106, ZNF281, ZNF318, ZNF331, ZNF385A, ZNF438, ZNF592, ZNF638, ZNFX1, ZSWIM6, ZYG11B, ZYX, ZZEF1
Column: pnas.2121720119.sd02.xlsx-GPNMB_Macrophages-Supplemental_Dataset_2

Genes (337): ABCA1, ABHD12, ABHD2, ACAA2, ACP2, ACP5, ACTR3, ADAM9, ADAP2, AGAP3, ALDH3B1, ANKFY1, ANXA4, ANXA5, AP1S2, APLP2, APOL6, ARHGAP17, ARL8B, ARPC1B, ARPC2, ARPC5, ASAH1, ATF5, ATP13A3, ATP6AP1, ATP6AP2, ATP6V0A1, ATP6V0B, ATP6V0D1, ATP6V1A, ATP6V1B2, ATP6V1C1, ATP6V1F, B4GALT5, BCAP31, BCAT1, BLOC1S2, BLVRA, BLVRB, BMP2K, BRI3, BSG, CALM3, CALR, CAPG, CAPZA2, CARD19, CCDC88A, CCL2, CD109, CD163, CD164, CD63, CD68, CEP170, CERT1, CIAO2A, CMTM3, CNPY3, COLGALT1, CORO1C, CPM, CPT1A, CREG1, CRTAP, CSGALNACT2, CSTB, CTNNBL1, CTSA, CTSB, CTSC, CTSD, CTSH, CTSL, CTSS, CTSZ, CUX1, CXXC5, CYB561A3, DDX41, DENND4C, DHRS3, DMXL2, DOP1B, DPYD, DRAM1, DRAM2, DUSP3, EAF1, EFR3A, EIF4G3, EMILIN2, EMP3, ENG, EPB41L3, EPSTI1, FAM20C, FAM91A1, FAR1, FCGRT, FDX1, FIG4, FKBP15, FMN1, FNIP2, FTL, FUCA2, GAA, GALC, GALM, GAS2L3, GAS7, GGA1, GLB1, GLIPR1, GLMP, GLUL, GM2A, GNA12, GNAI2, GNPDA1, GNPTAB, GNPTG, GNS, GPD2, GPNMB, GPX1, GRB2, GRN, GSDME, GSTO1, GUSB, HCST, HEATR3, HEXA, HEXB, HIF1A, HM13, HPS3, HSD17B4, HSD3B7, IFI27L2, IFI30, IFI44, IFI44L, IFI6, IFITM10, IFNAR2, IGF2R, IL10RB, IL17RA, IL18BP, IRAK1, IRF5, KCNJ5, KCTD12, KIAA0930, LACTB, LAIR1, LAMP1, LAMP2, LGALS3, LGALS8, LGALS9, LGMN, LHFPL2, LIMS1, LIPA, LMAN2, LPXN, LRP1, LRPAP1, LTA4H, LY96, M6PR, MACROH2A1, MAFB, MAN2B1, MANBA, MARCO, MAT2A, MCUB, ME2, METRNL, MFSD1, MFSD12, MGAT1, MGLL, MIS18BP1, MITF, MMP19, MMP9, MOB1A, MPP1, MR1, MRAS, MTMR14, MTR, MX1, MYD88, MYO5A, NAGA, NAGK, NCEH1, NCSTN, NOP10, NOTCH2, NPC1, NPC2, NR1H3, NRAS, NRP1, NTAN1, NUP62, OAS1, OAS3, OSBPL11, OSTM1, P2RX4, P4HA1, PARP9, PATL1, PDE8A, PDIA6, PEPD, PKM, PLA2G15, PLBD1, PLD3, PLEKHB2, PLEKHM2, PLEKHO2, PLPP3, PLXDC2, PLXND1, PNKD, PNPLA6, PPT1, PRDX1, PRKAG2, PSAP, RAB13, RAB31, RAB8A, RBMS1, RGL1, RGS19, RNASET2, RNF130, RNF135, RNH1, RPS6KA2, S100A11, SAMHD1, SCARB2, SDCBP, SDSL, SEL1L, SEMA3C, SETDB2, SGPL1, SH2B3, SH3BGRL, SH3BGRL3, SHISA5, SIDT2, SIGLEC1, SLC1A3, SLC25A24, SLC26A11, SLC31A1, SLC31A2, SLC35F6, SLC38A10, SLC39A11, SLC43A2, SLC43A3, SLC8B1, SLCO2B1, SNX1, SNX2, SOAT1, SPCS3, SPG21, ST3GAL5, STAB1, STAT1, STAT2, STX4, STX7, SYK, TBC1D2, TBXAS1, TCIRG1, TCN2, TFRC, TGOLN2, TIMP1, TINF2, TLN1, TMED5, TMEM127, TMEM38B, TMEM70, TMX1, TNFRSF14, TNS1, TNS3, TOR1A, TPD52L2, TPM3, TPP1, TRIM69, TSPAN4, TSPO, TTYH3, TXNDC12, TYMP, UBAC1, UNC93B1, USF2, UXS1, VAC14, VAMP3, VAT1, VPS41, VSIG4, WASHC4, WDFY1, WDR81, ZBED1, ZDHHC7, ZFYVE26, ZNF385A, ZNF655, ZYX
Column: pnas.2121720119.sd02.xlsx-CSN1S1_Macrophages-Supplemental_Dataset_2

Paper: PMC9169737 (part 4 of 4)
